Paper: PMC12689915
Gene lists read by software from the paper's tables and supplementary files (Rummagene). Names were converted to human gene symbols, whatever the organism studied; row order is not kept.

Column: fimmu-16-1688208.nxml-Table_3-Gene
Genes (6): CLPB ELANE GATA2 LYST RAB27A SBDS

Column: DataSheet1.pdf-1-ACP5
Genes (11): ADAMTS13 AK2 ANO6 APOC2 ATM BCL11B BMPR2 BTK C1S C4B C8G

Column: DataSheet1.pdf-1-ABCB1
Genes (11): ACTB ADAR ALAS2 AP1S3 APOC3 ATP6AP1 BLK BPGM C2 C5 CDIN1

Column: DataSheet1.pdf-1-ABCB7
Genes (10): ACTN1 ADAR ALDOA AP3B1 APOL1 B2M BLM BRAF C1QA C6

Column: DataSheet1.pdf-1-ABCG5
Genes (11): ACVRL1 AICDA AMN AP3D1 ARPC1B BACH2 BLNK BRCA1 C1QB C3 C7

Column: DataSheet1.pdf-1-ABCG8
Genes (11): ADA AIRE ANK1 APOA1 ASXL1 BLOC1S3 BRCA2 C1QC C3AR1 C8A TNFRSF13C

Column: DataSheet1.pdf-1-ACD
Genes (11): ADAM17 AK1 ANKRD26 APOA2 ATG16L1 BCL10 BLOC1S6 BRIP1 C1R C4A C8B

Column: DataSheet1.pdf-3-CARMIL2
Genes (69): CD247 CD40 CD79A CDCA7 CFH CFI CLCN7 CORO1A CSF2RB CTPS1 CYCS DIAPH1 DOCK2 EPB41 ERCC2 F10 F2R FAAP24 FANCE FAS FERMT1 FLI1 FPR1 GATA1 GDF2 GJB3 GP1BB GSS HBB HMOX1 HPS4 HYOU1 IFNGR2 IKBKG IL12RB1 IL18 IL2RA IL7 IRF1 IRF8 ITGA3 JAGN1 KDSR KNG1 LCK LRRC8A MALT1 MPL MSN MYH9 NCF1 NFKB1 NLRP1 NRAS OTULIN PGK1 PIK3CD PLAU PNP PRKACG PSENEN PTEN RAC2 RANBP2 RBM8A RFXANK RPL26 RPS17 RPS29

Column: DataSheet1.pdf-3-C9
Genes (69): CASP10 CD27 CD40LG CD79B CEBPA CFHR1 CFP CLPB COX4I2 CSF3R CTSC DKC1 DOCK8 EPB42 ERCC3 F11 F3 FADD FANCF FASLG FERMT3 FLNA FUT2 GATA2 GFI1 GJB4 GP6 GUCY2C HBD HPS5 ICOS IKZF1 IL12RB2 IL18RAP IL2RG IL7R IRF2BP2 IRGM ITGAM JAK1 KIF23 KRAS LIG1 LYN MAP3K14 MECOM MPO MTHFD1 MYO5B NCF2 NFKB2 NLRP12 NSMCE3 P2RY12 PGM3 PIK3R1 PLCG2 POLA1 PRKCD PSMA3 PTPN11 RAD50 RASGRP1 RBCK1 RECQL4 RFXAP RNASEH2A RORC RPL27

Column: DataSheet1.pdf-3-CALR
Genes (69): CASP8 CD36 CD46 CD81 CEBPE CFHR2 CFTR COL17A1 CR2 CST3 CXCR2 DCLRE1B DNAJC21 DTNBP1 EPCAM ERCC4 F12 F5 FANCA FANCG FANCL FAT4 FGA FOXC1 FYB1 GATA3 GFI1B GLA GP9 HABP2 HBG1 HPS6 ICOSLG IL10 IL17A IL1RN IL36RN INAVA IRF3 ISG15 ITGB2 JAK3 KLF1 KRT1 LIG4 LYST MASP2 MEFV MRE11 MTR MYSM1 NCF4 NFKBIA NLRP3 NT5C3A PALB2 PKLR PLEC POLE PRKDC PSMB4 PTPN22 RAD51 RASGRP2 RELB RHAG RNASEH2B RPGR RPL35

Column: DataSheet1.pdf-3-CARD11
Genes (71): ADA2 CCBE1 CD3D CD55 CD8A CFHR3 CHD7 COL1A1 CSTA CXCR4 DCLRE1C DNASE1L3 ELANE EPG5 ERCC6L2 F13A1 F7 FANCB FANCI FCGR2C FGB FOXC2 G6PC3 GBA1 GGCX GLRX5 GPI HAX1 HBG2 HOXA11 HRAS IFIH1 IGLL1 IL10RA IL10RB IL17F IL21 IL5 INO80 IRF4 ITCH ITGB3 KCNK3 KLKB1 KRT10 LMAN1 LYZ MASTL MRE11 MRTFA MTRR NBAS NCSTN NHEJ1 NOD2 OFD1 PARN PIEZO1 PKLR PLEKHM1 POLE2 PROC PSMB8 PTPRC RAD51C RB1 RET RHOH RNASEH2C RPL11 RPL35A

Column: DataSheet1.pdf-3-CARD14
Genes (70): CD19 CD3E CD59 CDAN1 CFB CFHR4 CHST14 COL7A1 CSF1R CTC1 CYBA DGKE DNASE2 ENG EPO ETV6 F13B F8 FANCC FANCL FCGR3A FGG FOXN1 G6PD GCLC GINS1 GNE GPX1 HBA1 HELLS HPS1 HRG IFNAR2 IKBKG IL10RB IL17RA IL21R IL6 IRAK1 IRF5 ITGA2 ITK KCNN4 KMT2A LAMTOR2 LPIN2 MAD2L2 MCFD2 MOGS MS4A1 MVK NBEAL2 NHP2 NOP10 ORAI1 PARN PIGA PLA2G4A PLG POMP PROS1 PSMB9 PUS1 RAG1 RBCK1 RFWD3 RIPK1 RNF168 RPL15 RPL5

Column: DataSheet1.pdf-3-CARD9
Genes (70): CARMIL2 CD226 CD3G CD70 CDC42 CFD CFHR5 CIITA COPA CSF2RA CTLA4 CYBB DHFR DNMT3B ENO1 ERAP2 EXTL3 F2 F9 FANCD2 FANCM FCN3 FLG FOXP3 GJA1 GP1BA GSR HBA2 HK1 HPS3 HTRA2 IFNGR1 IKBKB IL12B IL17RC IL23R IL6R IRAK4 IRF7 ITGA2B ITM2B KDM6A KMT2D LAT LRBA MAGT1 MCM4 MOGS MPIG6B MSH6 MYD88 NBN NFAT5 NLRC4 NOTCH3 OSTM1 PEPD PIGA PLAT PMS2 PRF1 PSTPIP1 RAB27A RAG2 RBCK1 RFX5 RNF31 RPL18 RPS10 SLC37A4

Column: DataSheet1.pdf-4-SAMD9
Genes (25): SEC23B SERPINF2 SLC11A2 SLC39A4 SLX4 SNX10 SRC STAT4 STING1 STN1 TAP2 TBXA2R TERT TGFB3 TIRAP TNFRSF13C TNFSF12 TPM4 TRAF6 TUBB1 UNG VPS13B WRAP53 ZBTB24 ZMIZ1

Column: DataSheet1.pdf-4-RPS19
Genes (24): RPS7 SAMD9L SEMA3E SERPING1 SLC19A2 SLC45A2 SMAD1 SOS1 SRP54 STAT5B STX11 TAPBP TBXAS1 TF TLR2 TMEM50B TNFRSF1A TNFSF15 TPP1 TREX1 TYK2 UROS VPS45 XIAP

Column: DataSheet1.pdf-4-RPS24
Genes (24): CD40LG RPSA SAMHD1 SERPINA10 SGPL1 SLC25A38 SLC46A1 SMAD4 SP110 SRP72 STAT6 STXBP2 TCF3 TFPI THBD TLR3 TMPRSS6 TNFRSF4 TPP2 TRNT1 UBE2T USB1 VWF XRCC2

Column: DataSheet1.pdf-4-RPS26
Genes (25): CD40 CD70 FANCG NCOR2 RTEL1 SAMHD1 SERPINC1 SH2D1A SLC29A3 SLC4A1 SMAD9 SPINK5 STAT1 STEAP3 SUOX TBK1 TCIRG1 TFRC THPO TLR5 TNFAIP3 TSR2 UNC119 USP18 WAS

Column: DataSheet1.pdf-4-RPS27
Genes (24): FAS RUNX1 SBDS SERPIND1 SH3BP2 SKIC3 SLC35C1 SLC7A7 SMARCAL1 SPTA1 STAT2 STIM1 TBX1 TCN2 TICAM1 TMC6 TNFRSF11A TNFRSF13B TP53 TRAF3 UNC13D VIPAS39 WDR1 YARS2

Column: DataSheet1.pdf-4-RPS28
Genes (24): RUNX3 SCN1A SERPINE1 SKIC2 SLC37A4 SLFN14 SMARCD2 SPTB STAT3 STK4 TAP1 TBX21 TGFB2 TINF2 TMC8 TNFRSF13B TNFSF11 TPI1 TRAF3IP2 TTC7A UNC93B1 VKORC1 WIPF1 ZAP70

Column: Table1.xlsx-Arkusz1-Unnamed_14
Genes (15): CLPB CXCR4 ELANE G6PC3 GATA2 GFI1 JAGN1 LYST RAB27A SBDS SLC37A4 SRP54 SRP72 TCIRG1 VPS13B
